Paper: PMC3775729
Gene lists read by software from the paper's tables and supplementary files (Rummagene). Names were converted to human gene symbols, whatever the organism studied; row order is not kept.

Column: pone.0075311.s001.xls-Sheet1-Symbol
Caption: adhesion molecules, extracellular matrix regulators, apoptosis molecules, and angiogenic mediators, among others (Figure 1A, **Table S1**)  Transcriptional profiling of KLF11 overexpression in cultured liver mesenchymal cells. Adenoviral-based overexpression of KLF11 in a cultured hepatic stellate cell lines using a 233 gene expression panel spanning growth factors, signaling pathways, adhesion molecules, extracellular matrix regulators, apoptosis molecules, and angiogenic mediators, among others. Fold changes are in relation to empty vector control.(XLS)  Click here for additional data file
Genes (232): NRG3, MMP13, FN1, BMP2, SMAD3, INHBA, FKBP1B, ITGB2, CSF3, SGCE, SMAD2, ITGB1, VEGFA, CDKN1A, ITGB7, AMHR2, FGF22, MMP10, BMPR1B, TGFBRAP1, LAMA2, ITGAV, FGF6, SELP, IGFBP3, TGFBI, PLAU, NODAL, IL4, GDF11, FGF17, FGF9, BMPR2, CSF1, NR0B1, CNTN1, LAMC1, SOX4, ADAMTS8, ITGAM, NBL1, CLEC3B, FGF2, ADAMTS1, COL11A1, COL15A1, IL6, VEGFD, SMURF1, HAS1, SPARC, TGFBR3, ACVRL1, IL3, THBS3, TGFBR2, SPG7, ITGB4, NGF, TGFBR1, IL11, JUNB, MECOM, CSPG5, ACVR1, HBEGF, PSPN, MMP1, LAMB3, PTN, ITGA3, EREG, SLCO1A2, COL16A1, PDGFB, FGF13, THPO, ITGAL, COL12A1, GDF10, COL6A1, LEFTY1, GDF3, FST, TYMP, NRG2, LAMA1, ID1, IL1A, BMP10, BGLAP, VEGFC, INHBB, GDF2, TGIF1, COL5A1, FGF11, INHA, ADAMTS13, ENG, PGF, MDK, MSTN, LAMB1, CDC25A, ITGB5, FGF14, FGF5, RUNX1, SMAD5, GPI, MMP16, COL4A2, PDGFC, IL2, CST3, AMH, VTN, ITGA8, GDF7, TGFB3, CD44, CDKN2B, NCAM1, ITGA7, VCAN, COL6A2, SELE, IGF2, TNNT1, CLC, LEFTY2, CSF2, BMP8B, FGF1, MMP2, TIMP1, HIPK2, PECAM1, LAMA3, NOG, ICAM1, TGFB1, IL1B, ERAP1, CXCL1, TGFB2, SPP1, ITGA2, STAT1, TGFB1I1, ITGB3, CCN2, MMP7, ECM1, CDH1, BMPR1A, ID2, BDNF, COL7A1, JUN, FGF23, MMP8, MMP11, NTF3, NRTN, SERPINE1, IL12B, TIMP3, COL8A1, BMP6, FOS, MMP15, CHRD, BMP4, LTBP4, IL10, NRG1, IGF1, JAG2, ITGA4, TIMP2, GDF5, MYC, BMPER, JAG1, LTBP2, GDF6, IL18, COL1A1, MMP9, TSC22D1, DLX2, COL3A1, CRIPTO, GDNF, VCAM1, TNC, DKK1, SELL, BMP3, THBS2, BMP5, CTNND1, BMP7, MMP14, ITGA5, BMP1, BAMBI, LTBP1, SMAD1, NDP, COL1A2, LIF, MMP12, ITGA6, CTNNB1, GSC, COL14A1, ADA2, THBS1, CTNND2, ACVR2A, FGF7, ANOS1, OSGIN1, CER1, MMP3, ITGA1, FGF19, CTNNA1, SMAD4
